Gene lists read by software from the paper's tables and supplementary files (Rummagene). Names were converted to human gene symbols, whatever the organism studied; row order is not kept.

Genes (10): ABCA1 BNC2 CBX4 EFEMP1 ELF3 EPHB3 HIPK2 PHGDH RAB26 ZEB2
Column: 41419_2024_6745_MOESM1_ESM.pdf-0-Gene

Paper: PMC11140001
